Paper: PMC3502002
Source: Rummagene, which extracts columns of genes from supplementary tables. Genes are given as human symbols even where the study used another organism, and not in the table's order.

Column: JA2012-718725.nxml--Gene
Caption: A large number of chemokines are also produced, as indicated in **Table 1**  RT-qPCR analysis of the expression of the transcripts for chemokines. Results are expressed as the fold increase expression of stimulated cells over control cellsCCL5CCL20CCL27CXCL1CXCL2CXCL5CXCL6CXCL8CXCL10
Genes (9): CCL20, CCL27, CCL5, CXCL1, CXCL10, CXCL2, CXCL5, CXCL6, CXCL8
